Paper: PMC4356684
Gene lists read by software from the paper's tables and supplementary files (Rummagene). Names were converted to human gene symbols, whatever the organism studied; row order is not kept.

Column: ndt-11-565.nxml--Gene_name
Caption: abnormal expression in the brains of dementia subjects relative to age-matched normal neurological controls (**Table 1**)  Identification of differentially regulated genes in young-old and oldest-old subjects, assessed by genome-wide microarray RNA studiesCytochrome c oxidase subunit VicPhosphoglycerate kinase 1GPIPFKMGAPDHPeroxisome proliferative activated receptor, gamma, coactivator 1, alphaCitrate synthaseACLYPyruvate dehydrogenase (lipoamide) betaPDK3PDHA1
Genes (6): ACLY, GAPDH, GPI, PDHA1, PDK3, PFKM
